Paper: PMC11128609
Gene lists read by software from the paper's tables and supplementary files (Rummagene). Names were converted to human gene symbols, whatever the organism studied; row order is not kept.

Column: Table_1.xlsx-S_Table_2-The_results_of_LASSO
Genes (39): CCNYL1, PML, UGGT1, SHFL, MAP2K5, CCNE1, LONRF1, SLC38A10, ZNF850, HBEGF, NCAPH2, BTBD19, TLR2, PURA, GZMH, CD83, SHC1, GPX2, MTMR12, CMPK2, ANKH, MMP9, MX2, AASS, NFASC, CORO1A, ADAM10, IFI44, TXNL4B, HAPLN3, MYO1B, CFB, DLG3, MTMR3, EXOG, ARHGEF28, CACNA2D3, MAGI1, NAPG

Column: Table_1.xlsx-S_Table_3-Unnamed_0
Genes (13): ARHGEF28, ANKH, MAP2K5, TLR2, CCNE1, MAGI1, LONRF1, PML, NCAPH2, HAPLN3, MMP9, UGGT1, TXNL4B

Column: Table_1.xlsx-S_Table_3-Unnamed_1
Genes (8): UGGT1, GPX2, MTMR3, ZNF850, BTBD19, ARHGEF28, MMP9, CCNE1
